Gene lists read by software from the paper's tables and supplementary files (Rummagene). Names were converted to human gene symbols, whatever the organism studied; row order is not kept.

Genes (10): SLC2A1, CUEDC1, ENO1, PFKL, RNF43, CACNG4, PDK2, ALDOA, MAZ, PDK1
Column: 11658_2025_819_MOESM10_ESM.docx-1-Gene_name

Paper: PMC12664147
